Paper: PMC6826532
Gene lists read by software from the paper's tables and supplementary files (Rummagene). Names were converted to human gene symbols, whatever the organism studied; row order is not kept.

Column: cancers-11-01603.nxml--Target_Gene
Caption: Validated functional links between the miRNAs of the five-miR-panel and PCa are given in **Table 8**  Functional links between miRNAs of the five-miR-panel and prostate cancerASF/SF2KRASBCL9E2F6Androgen receptorIGF1RTRAF5, TRAF6KLF9RTN4CAND1MSK1Runx1, Runx2Androgen receptor and its receptor coactivatorsPI3K/AKT, P53
Genes (8): BCL9, CAND1, E2F6, IGF1R, KLF9, KRAS, RPS6KA5, RTN4
